Paper: PMC5432348
Gene lists read by software from the paper's tables and supplementary files (Rummagene). Names were converted to human gene symbols, whatever the organism studied; row order is not kept.

Column: oncotarget-08-27454.nxml--Proteins_genes_names
Caption: to identify molecules that could be closely linked to Co-029 within the tetraspanin web [6–**1**]  Fifty seven proteins found in the tetraspanin complexes of Isreco1 and Is1-Co029 cells after CD9 or Co-029 immunoprecipitation (IP)Peptides (n)TotalCo-029/TSPAN8CD9CD81ITGB1EPCAMADAM10STX4PLP2SLC44A2CD44PTGFRNBCAMITGA3GPR56CD82CYSTM1CD46LRRC59F3STX3GGT1CD63EGFRSLC3A2CDCP1TENM3EVA1AST14ITGB4NT5EGPR110GPC1CD97TSPAN5ATP1B1ITFG3BSGTSPAN14ITGA6GPR126STX7IGSF8ADAM17PCDH1STX2LMAN2SDC4ATP1B3SLC44A1PLAURHLAcIICLDN1PLSCR3L1CAMLDLRCDH1MCAMNOTCH2
Genes (55): ADAM10, ADAM17, ADGRF1, ADGRG1, ADGRG6, ATP1B1, ATP1B3, BCAM, BSG, CD44, CD46, CD63, CD81, CD82, CD9, CDCP1, CDH1, CLDN1, CYSTM1, EGFR, EPCAM, EVA1A, F3, FAM234A, GGT1, GPC1, IGSF8, ITGA3, ITGA6, ITGB1, ITGB4, L1CAM, LDLR, LMAN2, LRRC59, MCAM, NOTCH2, NT5E, PCDH1, PLAUR, PLP2, PLSCR3, PTGFRN, SDC4, SLC3A2, SLC44A1, SLC44A2, ST14, STX2, STX3, STX4, STX7, TENM3, TSPAN14, TSPAN5
